Source: Rummagene, which extracts columns of genes from supplementary tables. Genes are given as human symbols even where the study used another organism, and not in the table's order.

Genes (14): MMP9 CTNNB1 ITGB3 TIMP2 MUC1 MMP11 SNAI1 ICAM1 MMP3 CDH2 PAPPA HPRT1 MMP2 MMP14
Column: DataSheet1.pdf-0-Target

Paper: PMC12727940
